Paper: PMC13331292
Gene lists read by software from the paper's tables and supplementary files (Rummagene). Names were converted to human gene symbols, whatever the organism studied; row order is not kept.

Column: v1.xml-Table_2-Target
Genes (6): TRPV1, SCN9A, ASIC3, P2RX3, TRPA1, P2RX7
